Paper: PMC13745669
Source: Rummagene, which extracts columns of genes from supplementary tables. Genes are given as human symbols even where the study used another organism, and not in the table's order.

Column: v1.xml-TABLE_1-Metabolism_by
Genes (15): CYP1A1 CYP1A2 CYP1B1 CYP2A6 CYP2C19 CYP2C8 CYP2C9 CYP2D6 CYP3A4 CYP3A5 DPYD UGT1A1 UGT1A3 UGT1A4 UGT1A9

Column: DataSheet1.pdf-21-Enzyme; DataSheet1.pdf-22-Enzyme; DataSheet1.pdf-23-enzyme
Genes (7): CYP1A2 CYP2B6 CYP2C19 CYP2C8 CYP2C9 CYP2D6 CYP3A4
